Paper: PMC8537403
Source: Rummagene, which extracts columns of genes from supplementary tables. Genes are given as human symbols even where the study used another organism, and not in the table's order.

Column: viruses-13-02066.nxml--Fucosyltransferase
Caption: that several fucosyltransferases in addition to FUT2 are expressed in the J2 HIE line (**Table 4**)  Expression of fucosyltransferases in J2 HIEsFUT1FUT2FUT3FUT4FUT5FUT6FUT7FUT8FUT9FUT10FUT11
Genes (11): FUT1 FUT2 FUT3 FUT4 FUT5 FUT6 FUT7 FUT8 FUT9 POFUT3 POFUT4
